Paper: PMC12048378
Source: Rummagene, which extracts columns of genes from supplementary tables. Genes are given as human symbols even where the study used another organism, and not in the table's order.

Column: 12672_2025_Article_2476.nxml-Table_1-Protein; 12672_2025_2476_MOESM1_ESM.xlsx-TableS7_MR_of_14_proteins-Table_S7_Results_of_14_proteome-wide_Mendelian_randomization_identified_proteins_for_bladder_cancer_risk; 12672_2025_2476_MOESM1_ESM.xlsx-TableS8_reverse_MR-Table_S8_Results_of_reverse_proteome-wide_Mendelian_randomization_for_14_proteins_using_cis-eQTLs_from_eQTLGen_databases; 12672_2025_2476_MOESM1_ESM.xlsx-TableS9_Colocalization_for_14-Table_S9_Colocalization_results_for_14_indentified_proteins_and_bladder_cancer; 12672_2025_2476_MOESM1_ESM.xlsx-TableS10_SMR_and_HEIDI-Table_S10_SMR_and_HEIDI_results_for_14_indentified_proteins_and_bladder_cancer; and 1 more
Genes (14): ANKRD27 BIN1 FAHD1 IL17RB MRPL21 PPT1 PSCA SLC16A3 SLURP1 SPON2 TACSTD2 TMEM87B TNFRSF19 YWHAB

Column: 12672_2025_2476_MOESM1_ESM.xlsx-TableS2_Protein_datasets-Unnamed_2; 12672_2025_2476_MOESM1_ESM.xlsx-TableS9_Colocalization_for_14-Unnamed_1
Genes (12): ANKRD27 BIN1 FAHD1 IL17RB MRPL21 PPT1 SLC16A3 SPON2 TACSTD2 TMEM87B TNFRSF19 YWHAB

Column: 12672_2025_2476_MOESM1_ESM.xlsx-TableS12_prot_diff_in_SCA-Unnamed_1
Genes (12): ANKRD27 BIN1 FAHD1 MRPL21 PPT1 PSCA SLC16A3 SPON2 TACSTD2 TMEM87B TNFRSF19 YWHAB
